Gene lists read by software from the paper's tables and supplementary files (Rummagene). Names were converted to human gene symbols, whatever the organism studied; row order is not kept.

Genes (318): LILRB2, CXCL6, GNG5B, VWA5B1, CELA3A, GRAPL, CLNK, FCGR3A, S100B, TRPV5, SPATA31H1, NAT8, OR2A7, ZNF648, OR4F5, ANXA2, MT-CYB, ZBTB8A, TMEM183A, LTB4R2, CD300E, FAM86B1, DCHS1, IFNA4, SYNDIG1L, KLK4, PPP2R5C, CD48, KRTAP12-2, TNNI1, SPIN4, POLR2J, OR1D5, GIMAP7, RAB32, ZC3H12A, EPB41L1, SEMA3E, NIPA1, NFKB2, RELB, SCN8A, ACSM1, ADRA2A, CEBPD, SULT1A2, FAM124B, CYP11B1, DUT, BBLN, GPR139, GMPR, IFIT5, OR2A42, TEX13A, ZUP1, RASL12, TUBB8, ZNF451, BSX, TLX3, NT5M, HSD17B13, GPR78, PLP1, BRICD5, OSM, LBX2, PSMB11, DPRX, SNRPN, SLC12A8, HEMGN, CCL1, SPINK9, TPTE, HYDIN, PDCD1, LOC105375112, MRAS, ZBED11, ZNF563, TULP2, SLC17A1, KCNH2, CGB1, MUCL1, H3C10, CMA1, SRGN, SLAMF7, CXCL8, CD177, ADH1B, PPP1R2B, OR10Q1, CLEC4G, FASTKD3, CDY2A, ETV3L, CXADR, KCNAB1, SSX7, PPIP5K1, KRT14, IFITM3, TSPY2, PMCH, PLEK2, PAPOLB, ACSS3, SUN5, HSPA12A, MLANA, BCL6B, ZNF34, ZNF479, MOG, MASTL, OR2K2, ZNF560, RANBP6, IL6, PRAC2, SAP25, TBC1D19, CDH22, WHAMM, OR10G4, CADM2, CEP152, PTCHD1, PMFBP1, FANK1, TPM3, LILRA6, KRT40, OR5A1, OR2V1, HSPA12B, LRRN3, KIF4B, CIBAR2, GSTA3, APOLD1, INSL6, PYY, TLR9, KATNBL1, HDIP1, MBL2, SLC1A1, SLA2, FOS, OR1L4, KLHL31, PUS7L, ATAD3B, HSPB3, SPDYA, NSA2, OR2J2, SERPINA7, IFIT2, BTN2A1, TEX36, MAGEB10, FAH, OR7A10, MAP6, ZNF419, SULT1C3, LCE3E, SLC11A1, DEFB4B, LYRM4, KRT34, FBXW10, LHX9, MPLKIP, ZNF888, NFKBIA, AOC2, ONECUT3, GRIK2, ANGPTL5, EVX1, ACY3, SHC2, PTH2R, TWIST2, NANP, OLFM3, EDDM3A, POTEG, POPDC2, ST3GAL4, ATXN3L, OR4F21, PTX3, KDM5D, AMELX, DPPA5, SPRR1A, MT1A, RPL10L, MT-ND2, RGPD4, RP9, OR4D2, PRKAR1B, GPR119, ATG9A, PNLIPRP1, CFP, ZNF84, PPP2R2B, ULBP1, MSH2, LAYN, HPF1, OR2A2, APOC1, MGAM2, PI3, GATA2, LYG1, TNFAIP3, DAZ2, C3orf62, SYT14, SMPD4, POM121, SLC9B1, ZNF565, TPTE2, VN1R2, SAMD4A, CFAP276, MARCHF11, ZNF480, SPRR2B, DGKK, KRT83, TELO2, IL1A, SLC22A7, RSPH3, OR5B3, CSDC2, INHBA, CYP3A4, L3MBTL3, ZNF432, KIF5A, ASB9, CYP2B6, SPDYE4, IQCF5, SSTR5, DNM3, H2AC4, GBP2, RIPK4, SSX5, SMOC1, OR4C16, TRIM48, ERICH4, NUDT11, POLI, CEP295NL, ZNF525, OLFML2A, YPEL2, OR2L8, ANXA9, SPANXN3, NSUN5, TPD52L3, EXTL1, TMEM31, MMP7, EBF1, LELP1, CLHC1, UBAP1L, CSH1, OR1F1, TP53I11, RASL10A, KIR3DL2, OR6Q1, IRF8, ZNF676, RNF31, ARLN, ESPN, MMP3, ZNF727, BTNL8, NUDT2, C8orf88, EXO5, SYNE3, ARSK, OR2L5, CNTNAP3B, RESP18, KRTAP10-7, ZNF891, CTSO, ZNF709, CARS2, PRDM11, CCL28, BTBD8, NAIP
Column: 12951_2021_1120_MOESM2_ESM.xlsx-Table_S4-Table_S4_Pan_PPAR-iMSC-EV-induced_differentially_expressed_genes_in_fatty_acid-treated_HepG2_cells
Caption: pan PPAR-iMSC-EVs were identified (|fold change|> 1.5, against iMSC-EVs), which included lumican (abundance = **2**)  Additional file 2: Table S3. Proteomic analysis of exosomal proteins in iMSC-EV and pan PPAR-iMSC-EV. Table S4. Pan PPAR-iMSC-EV-induced differentially expressed genes in fatty acid-treated HepG2 cells. Table S5. Fatty acid-induced differentially expressed genes in HepG2 cells. Table S6. Representative KEGG pathways enriched with fatty acid-induced differentially expressed genes in HepG2 cells. Table S7. Connectivity map analysis of drugs and their target genes similar to that in the pan PPAR-iMSC-EV group. Table S8. KEGG enrichment analysis of pan PPAR-iMSC-EV signatures

Genes (889): ZNF479, ADAMTSL4, CABLES1, CENPI, EDF1, USP18, TBC1D19, MINDY2, TTC39B, STK32A, CAMK1G, GTPBP1, VHLL, KCNAB1, WNT2, TMEM97, EDDM3A, BPGM, NAT8, INSL6, FKBP14, SOX9, PACC1, ZNF563, GTF2IRD1, GBA1, DEFB4A, SMIM23, OR10G4, PLA2G10, SOST, SEC24A, SURF2, UCHL3, MZF1, CIITA, ABCC9, IARS1, MOB3B, MT-CO1, CCSER1, TAFA4, SUPT5H, CHRNB1, HTR2B, GSTA2, PUS10, OCIAD2, NBPF20, AACS, LEMD1, MRGPRD, FCGR2B, METTL26, KDM3A, PLXDC2, BTN3A3, SLC6A16, BAAT, NAA16, CXCL8, CDH8, BDH2, LAMB3, NSA2, HCAR2, CD209, BCL3, SAXO5, PIERCE2, FAM114A1, MBOAT1, VEPH1, PDGFD, RIOK3, BCL2, PPARGC1A, COIL, PELO, UBE2O, GRAPL, WFDC11, SDC2, MVD, NPIPB15, ACSM2A, MAZ, PAPSS2, FEZ1, KIF3C, PLAUR, SLC30A1, TNFRSF21, OR2A14, NECAB2, TAS2R43, LELP1, ERV3-1, AXIN2, SUCO, NME5, TM4SF4, LSS, PRG2, CACHD1, FAM13B, PDCD5, GSTA4, KRT83, OR5B3, EEF2KMT, FASTKD3, ABCC2, PTPRD, DDIT4, ALDH3B1, SHISA2, SLC25A23, TSPAN14, PI3, PTPRG, MMP3, GTF2H5, H4C8, TXNIP, TBX22, CSF2RA, ISX, DYNC1I1, NT5E, OTOA, AQP1, C8orf88, APPBP2, ADAM18, SSR3, FN1, TBX6, CNTNAP2, C16orf78, LOC105372204, ADH1B, NGEF, EMP1, PLCB4, NRP1, CTAGE1, DCLK1, SLC1A3, OGDHL, IGFBP5, SRGAP1, AGFG2, ARSK, SEC23B, ABO, GPR119, SRXN1, ACSL5, INO80C, FUT9, KLHL14, PGAP3, ZNF296, ANKRD29, ZNF250, NUCKS1, LURAP1L, CAMK2N2, PLPPR5, GTF3A, SLC24A2, OR8H2, DPYSL2, PHLDA1, ZNF429, SLC16A4, THBS1, FOSB, NPTX1, SAMD4A, LCN2, LZIC, MT1A, HSPA12A, IL13RA2, CST9L, GPT2, RUMY1, CA9, FGF10, DTWD2, DIPK1A, CEBPB, HSPG2, RASGRP2, SLC2A6, GTF2H2C_2, ACSS2, IDI1, HMOX1, CLU, ELOVL6, PCYT2, TINAGL1, LACTB2, DEPP1, LRRTM2, TMED3, SEMA3D, INSIG2, ZCCHC4, ACRBP, DENND2A, HOXA3, KIAA1191, ZFAND5, OARD1, HMGN3, PKIG, C1QL1, IGDCC4, OCSTAMP, POLR2J, RADX, STC1, ABCC1, FOXO1, XPNPEP3, PANK3, GLIPR1, SLC9A7, SERPINA1, TUFT1, SREBF1, GUCY1B1, FABP3, NHSL1, ARRDC3, C8orf58, H3C4, WDR91, IDH1, LRRN4, C5AR1, MMAB, PATJ, DNASE2, EPO, SLC35G6, PRR9, NBR1, ZNF608, PRKAG2, LGR5, TCP11L2, MCAM, VNN1, ANKRD26, UBE2Q2, OR10G7, PRRT1, EIF4E3, RHOBTB1, HUS1, TMEM202, OR2L8, FGF21, RASA3, ASB9, GPRC5B, HSPA1B, NDRG1, FGL2, FMO4, BOLA2, SMPD1, FABP9, CAMKK1, CPN2, PDE1C, ANKS6, ANHX, IVNS1ABP, SACS, PEG10, MALL, ZNF705A, APOC1, HRC, OR4C12, PRDM1, DMXL2, HMGB3, INHBA, OR1D5, SC5D, AMIGO1, TBC1D32, RPS16, ANGPT1, THRSP, NSDHL, KRTAP13-2, BNC1, NEK1, PYHIN1, PPL, HAS2, OLFM4, HDC, KRT32, SYT14, SLCO2A1, KLHL20, TEX46, TEX35, SRM, KRTAP15-1, SLC2A1, GADD45B, LTB4R, FRY, PRSS58, PLCE1, BRICD5, PRDM11, DGUOK, TLL1, SGK2, ATP11A, RXFP1, GOLGA1, AREG, C1QTNF6, MAP3K8, PDZK1, GSG1, CRYGC, BICDL1, DIAPH3, PKDCC, SORD, OTUB2, RAVER2, MAML3, PRELID3A, ABAT, ACLY, DMXL1, RAD9A, THRB, ZNF735, ZNF362, MYOF, PLCG1, YIPF5, TMT1B, RASL11B, CD3G, ACSL1, TFDP3, COPA, GOSR2, MYOZ1, EPB41L1, LGALS13, CTSG, OR4C16, CRISPLD2, IL1R1, PLPPR1, SUSD1, HK2, HKDC1, DAZL, ACAT2, AKR1B10, DAPK2, OR2T35, CX3CR1, SUSD4, USP17L5, GAS6, GSTA1, SPNS2, ARID3C, CCNYL1, ZNF619, NCF2, LRRC23, ZNF844, ABLIM1, MACF1, KRT75, PLAU, TUBB3, ZC3H7B, H2BC14, SERINC2, HMGCS1, SPDYE4, PDZK1IP1, PRUNE2, OR2T4, ANKRD34C, ORM2, RELN, ASIC3, OR6C75, USP13, PPP1R2B, LOX, PLAG1, ENPP1, LIPE, NOC2L, PCID2, SKAP1, SEMA3B, POTEG, DUSP8, IMPDH1, OVOL2, CCN5, MUCL1, CAB39L, RMDN3, ARPIN, EPHA7, CABCOCO1, BCL2L11, SLC44A4, HSD17B14, TSSK3, CPT1A, RBBP8, RILPL2, SLA2, TMEM67, GALNT12, SLC7A11, ANKRD66, KRTAP20-1, AFAP1L2, TBC1D8B, PLA2G2A, SPANXC, COL5A2, SCD, CREB5, TRIM43, STXBP5L, ENO2, IFNL3, MORC4, YAE1, YEATS4, GGTLC2, MSMO1, BHLHE41, PSG9, TMEM17, DHRS3, VCAN, SH2B2, HSD3B2, DMPK, APPL2, CYP2J2, SEC13, SMPDL3A, ZNF197, WDR54, FSTL1, DSEL, STEAP1, VTCN1, NRIP3, ZPR1, SNAPC1, SAP25, RGCC, FASN, KANK2, IP6K3, PLGLB2, WDR89, ZNF679, GEM, ADAMTS15, MON2, E2F1, GCH1, ABL2, CNN1, DHCR7, STAB2, ZNF813, HOGA1, ALDH3B2, HMGCR, WIPI1, RBMS3, KRT74, SNCA, POGLUT2, RASAL3, GRM8, UAP1, ORMDL2, PLIN3, PTPN13, PCDHB7, TTC34, SPRY1, EIF4EBP1, DHCR24, VASH2, DAZ2, ICAM4, GK, EDA2R, TSPAN15, GTPBP6, DNAJC6, ABLIM3, FYB1, KATNBL1, GOLGA6L4, NPS, METTL21C, FBXO16, TNS3, C14orf119, PTH2R, EIF2S3, C1orf162, DPYSL5, PTPRJ, RRBP1, LMAN1, ZNF443, EPB41L4B, IL12RB1, LY6G5C, FGFRL1, NIPA1, TRIM48, METTL9, FDX2, IFT20, FA2H, RP9, CHAF1B, CDH16, TSC22D2, CLEC18A, HPF1, RAD54L, LNX1, ACACA, BMPR2, SLC25A16, ARRB2, LAMA3, FADS1, ZNF22, ZNF14, PCLAF, WFDC2, KBTBD6, GINS2, ANKRD22, NUDT11, MCU, CNTNAP3B, LRRC7, NEU1, KCNJ8, APOBEC3A_B, EMP3, PKHD1, PGM3, BBOX1, DDR1, RPL39L, VPS33A, PAQR5, CSH1, F2RL2, C4orf51, ALPL, RPL41, FAM76A, LGALS9, SLC2A2, BMP2K, A4GALT, PSAT1, ARL4D, OR2C3, TENM3, ASAH2, GALNT11, FLRT3, SLCO5A1, LAT, MAP1LC3C, FKBP10, KDELR2, TNS2, DUSP16, IFNL2, EMILIN3, LOC105375112, STAT1, KRT80, EPAS1, TTC3, BAMBI, CREBL2, ANKRD1, ZNF543, IGK, FBXW10B, HOPX, SEMA5A, DENND11, KEL, SNX13, PTPN3, OTOP2, SUSD5, RNPEP, LOC101060341, THBS3, DCDC2, ZDHHC14, SYT10, CCDC159, AGAP5, DEPTOR, MAGED4, BCAM, ZNF396, SLC17A1, CTPS2, PHLDB2, ACTA1, MRAS, HINT2, CRIPTO, MLANA, ZNF827, CPM, IFI16, TPK1, RINL, PSPN, FAM124B, P4HA1, LOXL2, ROR1, CEACAM7, BNIP3, TSPY2, MET, CD5L, DCHS1, TPM3, DCAF17, C7, FAM91A1, OR4K15, DNAJB13, ETV4, CEMIP, FLNB, TMED10, DAZ4, PIWIL3, G6PC1, ANXA11, OR5A2, FBXO32, PLA2G4A, PLIN2, SCARA3, NTN4, ZNF705D, ABHD4, RCAN2, SPTLC3, DOCK5, XYLT1, DNLZ, MPLKIP, KRTAP23-1, MOCS1, SYNE2, GOLT1B, PLEKHH2, ELF3, OR51A2, UFL1, KRTAP5-3, CENPH, UPK1B, SERPINA7, SORBS2, INSIG1, IQCK, POU5F1, ZDHHC22, DOCK10, PLD1, FRMD4B, GRAMD2B, TLX3, CR1, CELA3A, PTX3, WWC1, ORAI3, PPIAL4E, METTL5, NR4A3, HSD17B2, AOC3, SCN3A, DRD2, PTCH1, CRIP1, ASF1B, ALG1, ANXA4, SEC61G, TBX3, PRKG1, CHIT1, GSTCD, FHDC1, RSPO3, FAH, FOLR1, NUAK2, MVK, OR2K2, ADAMTS3, ARL4C, SREBF2, HBEGF, WDR70, XKR4, SLC39A8, NIPSNAP1, ZNF254, MME, PCSK5, CELSR1, TNS1, TARBP1, ASS1, PHOSPHO1, EVC, NYNRIN, FBLN2, MTMR10, SLC19A2, OTUD4, RCN3, SLC23A2, SERHL2, SLC35B4, CFC1B, GPR155, EGR1, TMEM50B, ACSL3, MAP6D1, DUSP10, SPINK7, UBR7, P3H1, RASGRP1, H2BC9, CCN4, ZNF850, CYP39A1, SLC43A3, ADAMTS9, APBB1IP, B4GALT4, PRSS35, KCNMB4, ABHD5, ZMYM5, ZFP90, NKAP, SRPX2, GGT1, IMPACT, APOL1, SPDYE3, FZD6, BEND6, GALNT18, NR1H4, SEMA3E, MSGN1, MMP24OS, ACBD4, EBP, ANXA1, OR4N5, PPIC, KRT40, KLF10, HIVEP2, POU2F2, LCE5A, CLTRN, KCNJ10, DACH1, TP53INP2, NPNT, C19orf81, NR1D1, NRCAM, POU6F1, CSGALNACT2, MYBL2, NDUFAF1, ARHGAP27, PYGO2, WNT7A, CYP51A1, TMEM183A, GPR139, FDFT1, TMEM40, UGT2B4, DNM3, ZNF383, PCDHB16, VGF, BEX2, NR4A1, SEC11C, RASSF2, TARS3, RPE65, RPL39, L1CAM, POSTN, RFPL4AL1, OPN1LW, GSDME, ZFHX4, C1QA, METTL22, NIM1K, SLC7A13, LPIN1, NPR3, LPCAT3, REPS2, NLGN1, DPYD, TOB1, PTER, RALGPS2, DAPK1, MCM3, RIN2, KRTAP20-4, PHEX, LOC102724197, ARSD, TATDN1, SHKBP1, FAM47C, AGRN, STARD4, KRTAP5-5, OR1E2, KCNJ13, PEX12
Column: 12951_2021_1120_MOESM2_ESM.xlsx-Table_S5-Table_S5_Fatty_acid-induced_differentially_expressed_genes_in_HepG2_cells

Paper: PMC8600817
